Paper: PMC10787741
Source: Rummagene, which extracts columns of genes from supplementary tables. Genes are given as human symbols even where the study used another organism, and not in the table's order.

Column: 41419_2024_6446_MOESM1_ESM.pdf-0-Name
Genes (8): GAPDH, HK2, LDHA, MYC, PKM, SLC10A4, SLC2A1, USP43
